Source: Rummagene, which extracts columns of genes from supplementary tables. Genes are given as human symbols even where the study used another organism, and not in the table's order.

Genes (8): APC HOXA9 PITX1 PTGER2 RASSF1 SMAD3 SOX17 TMEM196
Column: v1.xml-Table1-Gene

Paper: PMC9276636
